Paper: PMC11773765
Source: Rummagene, which extracts columns of genes from supplementary tables. Genes are given as human symbols even where the study used another organism, and not in the table's order.

Column: 12917_2025_Article_4497.nxml-Table_3-Item
Genes (5): BRD2, HSD11B1, NUCB2, PLOD1, TG
